Source: Rummagene, which extracts columns of genes from supplementary tables. Genes are given as human symbols even where the study used another organism, and not in the table's order.

Genes (5): FZD2, FZD4, FZD5, FZD7, FZD8
Column: fasebj201700144R.nxml--sgRNA
Caption: were shown relative to its expression. qPCR primers and probes are listed in Table **6**  TaqMan qPCR primers and probesFZD1FZD2FZD3FZD4FZD5FZD6FZD7FZD8FZD9FZD10

Genes (10): FZD1, FZD10, FZD2, FZD3, FZD4, FZD5, FZD6, FZD7, FZD8, FZD9
Column: fasebj201700144R.nxml--Gene
Caption: were shown relative to its expression. qPCR primers and probes are listed in Table **6**  TaqMan qPCR primers and probesFZD1FZD2FZD3FZD4FZD5FZD6FZD7FZD8FZD9FZD10

Paper: PMC5636703
